Paper: PMC8862024 (part 4 of 4)
Gene lists read by software from the paper's tables and supplementary files (Rummagene). Names were converted to human gene symbols, whatever the organism studied; row order is not kept.

Column: annrheumdis-2021-220066supp010.xlsx-SLE_DEGs-Gene_name
Genes (1604): CALD1, DOK6, H4C11, TK1, LRFN1, EME1, FANCI, KCNMA1, BTG3, CPEB4, TRIM40, TMEM45A, MAP2, LITAF, PFKFB3, EZH2, CD1C, NDUFV2, H1-0, UHRF1, ACKR1, SLC6A11, DNM3, RPGRIP1, ARAP1, P2RY12, H1-5, GFRA2, MAPK6, PTPRF, SCD, ITGB4, MACIR, DEPDC1, TBC1D15, RAB33A, TJP1, ITGB3, SIAH2, HPN, SYT5, FBXL13, RSU1, CCNB2, CDKN3, TEX14, APOL6, YOD1, ST8SIA5, OR2L13, RASGRP4, ARHGEF12, KIF3C, SIRAL2, SHROOM3, ADGRE3, H2BC13, AVPR1A, PTGES3L, MYRF, PCDH1, SAMD14, ORC6, CR1L, AQP9, RPH3A, MCM2, MCM4, CDCA7, THUMPD2, HROB, LILRA2, SIGLEC1, GMNN, OR52N4, CD276, AK5, ARVCF, PTTG1, ZFR2, PGAP1, MYCL, CRACDL, HAL, MMRN1, PRX, MGLL, TRIM22, PDZD2, MT1G, SLC9C1, INAFM2, PLA2G4A, DAPK2, NOSTRIN, DEFB1, H2BC26, MATK, IRF6, UNC13B, JCHAIN, KNTC1, FCGR3B, ELOVL7, IFI27, MAP1B, CADM2, NMNAT3, GFI1B, FAXDC2, SLC45A1, TP73, H2BC15, RAB36, VEGFC, PFN2, DDX60, SLC7A5, PARPBP, TIMP1, H4C12, CAPN5, EXTL3, ACOX2, STX3, COL5A1, TDRP, DYNLT5, ADGRB2, ETV5, GINS2, GRTP1, RUMY1, MAGEE1, CMTM5, JAML, TAFA1, OPRL1, CD69, NOCT, POPDC1, GRAP2, XKR3, HBB, WLS, ABCG2, CSF2RB, NT5M, PROS1, MS4A2, AIF1L, E2F2, SMIM10, CHD1, KRT72, LIF, CSAG3, TREM1, NKAIN1, LRRC71, SLFN14, CALHM5, SHCBP1, ITGA2B, ENKUR, GDF7, LRFN2, FOS, ZNF853, PARVB, TLR9, FCGR2A, NT5DC2, GPR68, TIMD4, OTX1, TMEM140, SRPX, DUSP10, CFAP46, SPARCL1, PCNA, KRT73, GPR20, TKTL1, FSTL1, GNAS, CEP55, MYH15, ZNF367, WFIKKN1, ZWINT, STMN1, IER3, SLC22A31, DCTN4, TLCD3B, C1orf198, OPRD1, AURKA, OAS2, UBE2F, MPZL2, SPARC, BMP6, AHSP, IRGM, PCSK6, UGT2B28, PRKG1, S100P, IFI44L, PPP1R14C, STAC, CDH6, AOC1, LYPD6B, KIF15, SCARA5, RGS10, APLP1, TGM3, GEN1, CNTNAP3, CKS2, SAMSN1, RUFY4, LDLR, H2AJ, MED12L, F2R, ASS1, LAMC1, QPCT, SCN11A, RGS13, SPDYC, ERMN, OSM, EGF, PID1, ANK1, REM2, GPC5, TUBB6, TREML2, BCL2L14, ABCA6, NFAM1, SOX13, TWIST1, RIOK3, IFI44, TM4SF19, MYEOV, CRIP2, SCGB1C2, GSTO1, BMAL2, UBE2J1, KY, PTPRN, H2BC21, CEP19, TMC1, SSX2IP, TREML1, NAGS, ADRA2A, CNN1, NOG, FAM20A, GLOD5, GPR27, H2AC18, TMEM132E, TMIE, ZMYND12, C2orf15, PLPP3, AURKB, SEC14L2, CHRNA2, EIF4E, BASP1, H2AC4, CRYM, RNF152, SERPINE1, CDKL1, MYL6B, APOE, GP1BA, RNF11, SH3RF2, CLU, LXN, PKMYT1, KIT, ABTB2, H2AC25, KIF18B, EGLN3, RRM2, KCNN3, SYT2, HCAR3, GRB14, KLHDC7B, OR2W3, TCN1, PNMA1, ITFG1, HPGDS, SELP, MT-ATP8, KIAA0319, TIPARP, ANLN, LIPN, SPSB3, KLHL34, DBH, ZNF365, ATP9A, CLIC4, IGFL2, HOMER2, IER2, SLAMF9, LIPH, ARHGEF4, RAB6B, SLC16A11, ENC1, SMOX, CXCL11, TGFA, ACVRL1, FABP4, PBX1, TMT1B, APP, COL1A1, APBB2, DMTN, AMIGO1, H3C1, DSC1, TMEM70, PRTFDC1, RGS2, RUMY3, FBXO43, PRR33, EHD2, TRIM58, SMIM3, PDK1, PTCH1, MT-ND2, HASPIN, EBF4, UGT2B11, ENDOD1, F2RL1, MME, MND1, EEPD1, JUNB, PDGFA, TLE2, HPGD, CMKLR2, SKA1, RBX1, CLEC4A, VIL1, ACHE, CD38, OOSP3, STOM, CCSER1, POLE2, TPPP3, SLC2A5, SUCNR1, SLPI, CLEC2L, OTOGL, NCAPH, CACNB4, RGN, EGFL7, H2BC12, PLEKHG3, DTL, RYR2, ALOX12, ST7, OTOF, AFAP1, SPC24, SAMD4A, FIRRM, PANX2, OXER1, SLC6A4, RTN4R, MAP1A, LCN2, VWF, DAB2, FIGNL2, KRT86, ANO6, SLCO4A1, ADGRD1, MUC1, H4C2, DLGAP1, BBS12, SLC34A1, ELOVL3, BUB1B, LSMEM1, GNG11, MYH6, CD109, P2RY6, DOCK1, CIT, GDPD3, AXL, MMD, OPHN1, CDKN2A, IL1B, NPTX1, CKAP2L, C2, PLCB4, WASF3, CDCA3, HIF1A, POLQ, SSC4D, TGFB1I1, MYZAP, KANK3, RUMY4, CFL2, GPR153, HMMR, CCL3L1, DNAH8, DLGAP5, KEL, TERB2, RAPGEF5, ZNF484, ID1, SMIM10L2A, FEN1, MORC1, SEC14L5, ITGA7, CEACAM19, PEAR1, TMEM132C, LPAR2, PLA2G4C, CTDSPL, OIP5, EIF1B, KLF1, MSR1, CAMTA1, P2RY13, ABLIM3, ATAD2, H2AC13, PRAG1, RAB20, TM4SF1, SH2D4A, GMPR, TNNT1, SGO1, SYBU, H2AC6, SLC35D2, H1-3, TUBA4A, PTGIR, MCM6, CXCL1, MTSS2, VSIG4, RUFY1, CXCL13, PRUNE1, XK, OSBPL6, MITF, REXO5, FBLN7, MMP25, NYAP2, TEDC2, DNAH12, CLEC9A, DLEU7, NDUFA5, PDCD1, C2orf66, RUNDC3A, SDC1, CREG1, KLHDC8A, MYO1C, CXCL10, H4C5, GHRL, C12orf76, MAEL, AOPEP, BARD1, C14orf132, SARDH, GRHL1, IL5RA, IFNG, OR52K1, H3C13, TRIM64B, ERLN, SH3BGRL2, MLXIPL, KLHL35, RAI14, ARHGAP21, PLIN4, NXF3, CLSPN, LGALSL, NUPR1, MAD2L1, HSPA1A, KIF18A, CACNG6, ANKDD1B, CHST8, SYTL4, ADAMTS2, TSHR, SPANXN4, PLAAT1, ADAMTS14, FRRS1, IGFBP6, SPDEF, MAOB, GNG8, SLC16A14, CFAP161, PTGS2, ACTR3B, POLR1F, SPTA1, CD4, ACER2, DNASE1L3, RBP4, BEST1, KANK2, ARG2, GCKR, ZBTB43, MSRB1, DENND2C, PCYT1B, STRIP2, AKAP19, FAM217A, REEP1, EIF2AK1, STEAP1B, LOC102724971, THBS1, MMP28, MLH3, PPP1R27, CDC45, PDE3A, KLHL5, ACCSL, SPNS3, PLSCR1, ASXL3, SPOCD1, C3orf70, RAD51AP1, CRACD, CD200R1L, HERC5, ECM1, HSPB3, PPARG, H2AC11, ITGB5, MOXD1, ATP1A2, IQUB, ITGB8, SRC, CHL1, DENND5B, ASPRV1, LGALS3BP, GABRD, MAOA, CTTN, RAP1B, TMEM163, NXPH4, PER1, EXOC3L2, FRAT1, CENPI, MID1IP1, C1QB, SLC4A10, MX1, C17orf113, TNFSF4, FEZ1, C1QC, ADAM9, NEXN, TMIGD3, GUCY1B1, C1QA, FBLN2, FLT4, ADORA2B, HERC6, BEX1, CNFN, SEMA4C, H4C8, SALL2, BUB1, CENPU, TRPC6, ORC1, RORC, MTHFD2L, CENPE, H3C2, PARP9, CDHR5, TTLL7, GINS1, AGAP1, HDC, NET1, CXCR1, H1-6, AMN1, SCG5, STON2, E2F7, PLPPR2, TSPEAR, CYP4F12, CYS1, CCNB1, GLA, CENPA, H2BC12L, DGAT2, RAB3D, PIR, FCRL5, KCNJ4, DHFR, LURAP1L, SCGB1C1, G0S2, PTGS1, IL17RD, MELK, KIF4A, CELA1, KLHL14, C1orf116, SLC18A1, DCTN6, LRRC32, FRMD3, SCGB3A2, CCNE1, OXTR, CMC2, PTGFR, MMP2, ALDH1L2, TROAP, BICDL2, SLC1A3, TTC9, GAS1, FOXD1, CTNNAL1, TNFRSF1A, P2RY1, ACKR2, PKHD1L1, CHEK1, MSANTD3, FAM131B, CYP2W1, AOC3, PTGDR2, MAST3, TUBA8, HCAR2, CDT1, PXDC1, MT1H, KCTD14, FFAR2, BEX3, ASAP2, PRKAR2B, ANKRD45, BRIP1, DERA, PLK4, KIFC1, LRRC70, XAF1, P3H4, PARP14, PDE2A, OR2B6, FAT4, PSTPIP2, B3GALNT1, GJA4, TIGD3, SMIM1, KCNB1, COL27A1, RAB38, CLIP2, GLT1D1, DIPK1B, PKIG, RDH12, PSMA6, ABCC4, CMTM1, NUTF2, CNTNAP3C, HMGB2, ANO2, LSM1, TOM1L1, MT-CO1, ADAMTS6, CENPM, KLC3, AJAP1, UBL4A, TMEM17, TMOD1, PLEKHS1, DIAPH3, OAS1, VCL, CEP126, F7, RBKS, WASF1, ADAM33, S1PR3, BEND7, PPFIA4, CLDN5, HBQ1, MCUR1, SLC7A11, PDGFRA, NPW, PBK, LAMP3, KLRF1, BCAM, SORL1, NCR3, STEAP4, PHGDH, PPBP, APBA1, ZNF467, KIF14, DUSP4, C4BPB, CFAP74, MTHFD1L, CREB3L3, MTMR2, THRB, NDUFA6, TPSB2, CMPK2, MYO3B, MYCT1, EPSTI1, SDC4, CYP19A1, JAK2, FBLN5, DUSP1, MT1M, MSRB3, ARL4A, PGA5, PDE5A, FCGR1A, ARHGAP6, CRLF2, ZMYND10, VIP, TAL1, CAVIN2, ARHGAP42, B4GALNT3, FAM43A, STX1A, KIFC3, FHL1, SACK1D, CA1, SLA2, H1-2, TGFB2, TSEN34, GATA1, CDC6, FAM111B, SAXO5, HBD, ZDHHC18, PKD2L1, GTSE1, PRAP1, H4C14, FN1, EXO1, MYBPH, LRFN3, CSF3R, BCL2L1, ARHGAP8, MAD2L1BP, CFAP92, RAD54L, SDC3, HJURP, MRAP2, ZNRF3, DEPDC1B, RHOBTB1, TXNDC5, CACNG8, BAIAP2, ABLIM2, EPDR1, AKAP12, TMCC3, CCL2, KRT8, IL10, KCNJ15, SLC45A4, VSIG10L, TNFAIP6, TPX2, OST4, HTR2A, SNAI1, C5AR1, GPR162, SLCO2A1, FGF9, CAMK2N1, SEMA6B, MYBL2, DIRAS1, EDNRB, ALPL, ELAPOR1, BAIAP3, NECTIN2, RHOB, IGF2BP2, SH3D19, EMP1, ECT2, MFSD2B, NECTIN1, PPL, APOC1, BEND2, PLK1, PAQR8, SPTB, TOP2A, RADIL, AZIN2, PIF1, CLC, SCN1B, PTK2, ARL15, IL6, MBOAT7, MISP3, BRCA2, FBXO5, LAPTM4B, MAP7, BAMBI, ANXA9, MPIG6B, F13A1, SEMA3F, ETFA, CIB3, TIMP3, NDC80, TMEM272, TLR8, ARHGAP23, SQLE, CA8, SMC4, ADAMTS5, CLDN9, MANSC1, TRAPPC3L, HNRNPLL, LHFPL6, MNDA, HTR1F, HTR6, ASPM, NEK2, CXCL5, MYL9, IGFBP2, CDHR1, CAPN8, ZDHHC11B, TNFRSF8, MID2, ATL1, SLC30A1, COL18A1, MTFR2, PDZD4, APOBEC3H, TNS1, PRKAR1B, BTNL8, ALAS2, XRCC2, NCKAP1, TENT5C, H2BC9, AREG, PITX1, MAK, CEBPE, MAP3K15, YWHAH, TGM2, NES, STAP1, UBE2C, ELL2, TICRR, PLIN2, SEZ6L, DDX47, SERPINE2, LRCOL1, STIL, H3C12, LTBP1, SPAG6, BHLHA15, OR2I1, PRDX6, DGKI, FRMD4B, CARD19, SAMD9L, TDRD6, IFI27L2, CREB3L1, GPX1, NUSAP1, TFRC, ENPP3, KRT81, BEST3, TIPE3, HMGB3, CABLES1, H4C16, RNF208, SLC12A8, PSD3, WDFY1, E2F8, AGFG1, USP18, SIGLEC7, IFITM2, ECRG4, RDH11, STAB1, NCAPG2, RGS16, WFDC1, MAGI2, LRP8, DBF4, SPSB4, H4C15, SMTNL1, ABCC3, GAS2L3, NR4A3, S1PR4, MT-ND1, EGR3, DHRS13, RAB13, AQP1, IRX3, DSCC1, MMP1, ACOT1, MS4A4A, C21orf58, BBOF1, NRCAM, ABO, MT-CO2, SPHK1, PRELID2, GGH, PALM2AKAP2, ZNF703, SPRY2, FCER1A, POGLUT2, FAM110C, FGF2, TSPAN9, NRGN, FAH, ANXA10, CXCR2, KALRN, RLN1, SRGAP3, IRS1, FHL2, PRRT1, RTN4RL1, OSBP2, CAV1, CTSA, CPA6, CMKLR1, CCNA2, EPB42, ALOX15, NRN1, TNF, SYNM, CCDC170, TNFSF14, MMP19, CCL25, IL13, DNAJC6, NCK2, TBXA2R, C4BPA, PGLYRP1, BTG2, UAP1, PCLAF, LAP3, LIPM, SHE, LILRA4, TRIP13, SLC24A3, GP9, IL6R, C5AR2, NEO1, WNT11, LRRC4, SPINK2, GBP1, DGKK, PTPRN2, EPHB1, GASK1A, KIF2C, EPPK1, KLHDC7A, RGS6, PLSCR4, AFAP1L2, SVIP, TCHH, MOB1B, NKAIN2, NFIB, SLC46A2, SLC35D3, ETV7, SH3TC2, PHKA1, DMC1, COL10A1, HECW2, VSTM2B, CCL3, CKLF, CDKN2C, INAVA, NSG1, MPL, H3C10, MT-ND5, H2AC8, MACC1, CACNA2D3, H1-4, FBXO39, EGR2, PTPN12, CDCA5, LAYN, H4C9, GNG4, CENPF, TMEM178B, NRP1, HSPA2, SH2D1B, CDA, DNAH7, H2BC5, PTCRA, SPIC, GPR137C, MT2A, DENND4A, CYBRD1, TYMS, GLDN, PRDM7, PDCD10, STARD4, BDNF, H2BC11, TPM4, TCEAL9, PDE4D, MERTK, PIP4P2, TBPL1, CD80, RAB11A, PF4, RFC3, IGF2BP3, CCL4L2, KIF23, CLEC1B, EGR1, GADD45A, ARAP3, KITLG, HBM, B3GNT8, HBA1, SMTN, PROK2, TCN2, IL21, SLC4A1, KBTBD12, TEX9, MAP4K5, GYPB, HSPA6, PLS3, GALNT5, MGAT4B, ABCA1, SMIM5, KIAA1958, PPM1H, CHI3L1, SPATS2, MICAL2, FOLR3, CETP, SPATS2L, ABTB1, UCHL1, RGS1, CD5L, PIMREG, SKA3, KCNRG, MT-ND4L, RFPL4A, TNFAIP3, MT1E, TRPM6, KRT23, MATR3, NDUFAF3, ESAM, ZBTB32, TTK, PYCR1, ODC1, IPO11, EDN2, RAB3IL1, FABP5, FCGBP, MYO7A, CENPN, MKI67, TSC22D1, H4C4, NHSL2, PSAT1, CA2, GLI3, KLRB1, EFHC2, LAG3, CFB, SLC27A2, C10orf105, VEPH1, KIF20B, SPX, PF4V1, DNAH2, CNST, ETV3L, FZD8, NUF2, TTLL2, PHLDA3, KIF2A, DPEP3, FFAR1, TSPAN33, CCNG1, WNT7A, GIPC3, PLA2G2F, TNFRSF12A, DRAXIN, PPDPF, LEPR, NCBP2L, SLCO5A1, LRRC8B, CDK1, TMEM233, TP53TG3D, CD226, RHAG, PLXDC1, VSIG1, F3, HELLS, FPR1, SHROOM4, TULP2, TRHDE, TLCD2, TMEM154, GABRE, MAN1A1, SNX9, CIMAP1A, ENTHD1, DPEP2, TANC1, PIP5K1B, PARD3, MYLK, AQP10, DEPP1, ARHGAP11A, GPER1, KCNK5, IFITM10, CGRRF1, VNN2, LIMS1, TKTL2, PRSS35, RAB32, MYLK2, COL6A2, RCN3, ADIPOR1, E2F1, STAT1, GUCY1A1, CFAP54, SPC25, CDC25A, DDR2, CAV2, RNASE1, AVIL, IGSF23, ZNF185, ARMCX3, HBA2, COL24A1, CDR2L, MAIP1, PTAFR, ACRBP, PRR16, SLC19A1, SPAG4, GPA33, FUT1, DDIT4, RASGRP3, XIRP2, FPR2, SPAG5, EPHB3, GPX4, PLXNB3, UPK1A, FKBP10, ACSBG1, PGRMC1, NHS, SNCA, ERICH3, H2BC17, MAPK10, MEIS1, CDCA2, CRAT, TUBB1, KNL1, CABP5, SIGLEC11, CASS4, FAM81B, ICAM3, H2AC16, MFAP3L, ARHGAP18, NCAPG, IL17RE, BIRC5, LRG1, RD3L, PROSER2, RUMY2, EHD3, SPINK4, MTURN, ST6GALNAC2, DYNC1I1, ACOXL, KLHDC8B, EPHB2, LY6G6F, RAB4A, GLYATL2, NINL, CDKN1A, GAS2L1, PLOD2, ZC3HAV1L, IQGAP3, TMSB15A, C12orf75, CNKSR3, NDUFAF5, IFI27L1, TTC7B, MT1X, OLFML2A, WWC1, SIGLEC5, RASA4B, TMEM40, LGALS12, SLC8A3, TEX101, CDC42EP1, HESX1, PHLDA1, H3C8, SGCD, TXNL4B, SOX7, PIM3, GP6, LYPLAL1, SSUH2, PTPRU, IFIH1, GCOM1, VCAM1, NPTXR, CD70, EIF2AK2, OR56B2, AMOT, IRF4, CYP27A1, LANCL3, KLRC2, LCA5, PDLIM1, CDCA8, H2AC14, NT5C3A, EVC2, LY6E, OSMR, ZNF385D, MZB1, CCR3, NT5DC4, TNFRSF10C, LRP12, PMP22, MCOLN2, ZFP36, HRH4, ACOT7, CDKN2B, NLRP6, DPEP1, ORM2, DKK1, COL6A1, F2RL3, ESPL1, ZYG11A, ANKRD22, ICAM5, SORBS1, CXCL12, CXCL8, MFSD6L, PHF24, TMCC2, DCLRE1A, LMNA, RHEX, SEMA3G, SIAE, HDIP1, DRP2, ADORA1, AP1M2, PPP1R3G, CEACAM3, VSIG2, IL12A, SWI5, RGS18, RNASE2, RAB27B, AOC2, CFAP210, ENTPD2, IFI6, PLA2G12A, CDC20, ESCO2, RGL1, IL4, NECAB2, MEST, AMHR2, HTR2B, RIPOR3, TRIM13, TMEM252, CIP2A, AIG1, FAM178B, CCDC150, FRAT2, SELE, SPSB1, H3C3, OAS3, HSPB6, BLZF1, KIF20A, GAL3ST2, INKA1, FNBP1L, CTSL, ILDR2, KIF24, AUNIP, PHOSPHO1, PRSS22, CMTM2, NRXN2, GNA15, TAX1BP3, NEIL3, SLC4A11, KIFAP3, CBX7, ACOD1, SMIM43, CPA3, COLEC12, ISM1, SLCO2B1, WDR62, IFIT1B, ARMC3, CDC14B, HEMGN, DNM1, CADM4, H2BC14, CDC42BPA, COLGALT2, CH25H, HPDL, LHFPL2, XPNPEP1, ISCA1, CYB5R1, MCM10, FGF22, TPM1, CPPED1, C2CD4D, ANKRD33B, CDH2, FOXM1, TFPI, MPP1, ZNF835, KIF11, PDGFC, TAMALIN, MAP3K7CL, ORM1, SFN, BET1, NAP1L2, SCART1, ANKRD9, MPZL1, PI3, DYTN, CMBL, PLCH1, TMEM158, PPP1R14A

Column: annrheumdis-2021-220066supp010.xlsx-Polyautoimmunity_DEGs-Gene_name
Genes (1480): OLFM2, BNIPL, SHCBP1, TAX1BP3, JAM3, CFL2, CFAP20, RGPD3, TCEAL9, ZNF292, PPDPF, PHLDA1, SCT, MT-CO3, TRIM10, NDUFA6, SEC14L2, EFCAB5, EFNA3, SYT2, G0S2, LOX, OSR2, MGAM2, MED12L, RORA, MED25, PCYT1B, TENT5C, KIF2A, GSTM2, SLF1, CADM2, AOPEP, FOXRED2, DHRS9, PLK4, ETF1, IGFALS, TP53TG3, LONRF3, WFDC3, LYPLAL1, MME, H2BC11, TRIM58, RGS2, RNGTT, ZNF644, ARID2, EFHC2, CYP4F12, CACNG8, MT-CO1, MRPL47, PLD4, FUT7, CMPK1, MTPN, MT1E, NFIB, ZNF662, SPDEF, FABP4, GUCY1A1, H1-4, HOMER2, ZNF185, OR2L13, IPO11, BUB1B, ZBTB26, TIFAB, CHST14, HGD, SH3BGRL, NLRP6, SLC46A2, DNAH12, ANKRD33B, CD200R1, IL13, IGFBP2, TRIM15, KCTD21, ARMCX3, SPAG4, PRSS2, PCNP, DNAH2, GNG4, MT-ND1, PKP2, CD151, DLX4, H4C8, ATAD3C, PLXNB3, IFITM10, HDIP1, RAB43, SDC4, SLA2, CXCL6, KCND3, COL6A2, PTGS2, E2F7, MYZAP, ZHX1-C8orf76, H3C10, OST4, SVIP, TNFSF14, GLIS2, KLHL5, FLT4, PDLIM1, SLC6A4, BNIP1, SLC34A3, TMEM229B, DDX47, AFF3, TWNK, H3C2, SNX32, TP53TG3D, DNM1, PBK, SWI5, CGRRF1, ACVR1, AOC1, GPR183, BTNL8, ABCA1, SAMSN1, HES1, DHRS13, HECW2, NKD1, IGF2BP2, TMEM140, LHFPL6, INSIG1, RAB3D, CSF3R, ATP8A2, AEBP1, LRFN3, STEAP1B, RIPK2, ABLIM3, CHRNA2, CYCS, VCL, IER3, ALDH1A1, ITGA2B, NFKBID, H2AC6, SPOCD1, BTG3, NIBAN1, KCNJ2, RTL6, CLEC1B, MYL9, CEACAM4, MSMO1, PLVAP, SUCNR1, SLC45A1, CEP19, ZNF165, TFRC, PTGES, LSMEM1, H2BC9, ASPNAT, LCN12, TRPM6, YJEFN3, KIAA1614, RGS13, H3C1, WASF1, SLC8A3, P2RY1, H1-2, EGFL7, ASAP2, ZNF385D, SMOC1, RAB27B, F8A3, MITF, TSPAN9, PRSS35, HIF1A, SLC35G1, MCUR1, CCNA2, RLIM, FSTL1, LEP, MFAP3L, SPINT1, DHX34, ANGPTL1, GAREM1, TNFAIP3, TSHZ3, HBP1, SPAG6, SEMA4G, ARHGAP6, MT-ND2, GAS2L1, CDH6, PKHD1L1, COL10A1, LCN10, CAV1, AMIGO1, RAD51AP1, GRB14, FCER1A, NPTXR, KCNJ15, BBOF1, HEMGN, HSPA1L, NECTIN2, RAPGEF5, MAP2, RXFP2, APLP1, FN1, ADORA1, OSBP2, PDGFA, OR52N4, JMJD1C, EPPK1, KCNH8, HDC, SPARCL1, PROSER2, MYLK, MINDY3, VWF, NHLRC4, RAVER1, CLIC4, CDK1, PLAAT1, RAB30, TSC22D1, IFIT2, E2F1, CRACD, PDE5A, CTNNAL1, F13A1, DAPK2, SELP, C1QA, MT1G, RNF19A, AIRE, NOTCH2NLA, IL10, TTLL12, SLC19A1, FCMR, EGF, SAMD10, GCOM1, CCDC188, RAB4A, SKIL, SLC40A1, ASPRV1, PARPBP, RADIL, AKAP19, ASXL3, TMCC2, EDA, ETFA, ZKSCAN7, SELE, TAF4B, ITGB1, LANCL3, LRRC4, CMKLR1, RNASEL, ABCC3, TM4SF1, BAG4, NADK, CLDND2, PARS2, FRAT1, ACTR3B, MMP15, MS4A2, XIRP2, FHL2, H2AC16, SSX2IP, ZMYND10, SGTB, CENPE, RIT1, CSNK1A1L, ABHD12B, AGFG1, OR2I1, SHANK1, OR2B6, CXCR1, H1-3, FOS, PLSCR4, BRSK2, APC2, AS3MT, SLC16A3, CSF2RB, SYNGAP1, RAB6B, GZF1, LBH, ST8SIA5, FOSL1, GNG11, DGKK, DENND4A, KLHDC7A, SIRPB2, ARHGAP33, ARVCF, FRMD3, PDE4D, GPR68, TEX101, TREML1, TPSAB1, AHSP, MBD6, ZNF326, ARG2, SPINK4, DYNC1I1, CHPT1, FAM81B, EEPD1, PNPLA8, POLR1F, AJAP1, AZIN1, MMP25, ZNF580, MAFB, H1-5, SLC25A36, IFI27, TMSB15A, H3C12, UBL4A, LRP12, MMRN1, EEF1AKMT3, LSM1, ADAMTS4, KLF10, FFAR2, UTP15, MYO1B, TAPT1, CTTN, C12orf76, MPIG6B, ADGRL1, MBOAT7, USP18, ESPNL, ITGB3, FUT2, WDFY1, BACH1, KCNH7, LGALS9C, GNG8, MANSC1, DPEP3, FAM86B1, H2AC13, CAPN5, PIM3, BEST1, BCL9L, FCGR3B, KCNRG, TMEM135, ZBTB43, NUTF2, HSF2, ALPK2, CLIP3, ANKRD37, ETV5, NMNAT3, FCGBP, SLC35D2, LCNL1, GP1BA, ZNF469, KLHL15, OR52K1, OTOF, PPL, SERPINE1, RIMBP3B, EBF1, NOS3, HAUS3, WNT11, BRCA2, B4GAT1, APP, SLC9A3, PLA2G12A, MGLL, S1PR4, UACA, KIF18A, KLHL14, CD3E, NCKAP1, EIF2AK3, TIMD4, SACK1F, PAQR8, CAVIN2, SLC38A11, TTLL7, SEMA6B, ETFRF1, STIL, SLFN14, TNS1, MT1M, CUX2, CCDC3, SIGLEC5, RLF, MAP3K1, GPR18, CRAT, ADRA2A, MMD, TRIM64B, ANKRD36, TRAPPC3L, CDC42BPA, KLHL34, NCK2, FAM43A, GORAB, H2AJ, H2BC17, CPT1B, ACRBP, FKBP1B, EGR1, PDGFRA, C1orf74, TOM1L1, ZNF658, SYNM, LRP10, PYROXD1, EGR2, TIGD3, MT-ND3, PLS3, FAM91A1, CTDSP2, APBB2, SNCA, SH3RF3, CALHM1, PER1, OR56B2, DRD4, NCBP2L, PLIN2, RAB4B, CCNT1, UQCRH, SAMD14, KRT81, ZNF483, PROS1, NECAB2, OPA1, BBLN, SCGB1C1, FBLN2, TMEM45A, DUSP4, PTCRA, UGT8, APOBR, CENPN, TMEM272, MSANTD3, H2BC5, SCN3A, GPX2, RGL1, ZNF646, KCNA5, ZC3HAV1L, RASGRP3, DEPDC1B, WFDC1, ATP13A5, RSU1, CDC14C, PF4V1, GLYATL2, ENDOD1, SPATS2L, TNFRSF10C, TMEM158, KIT, ALOX5AP, GPAT3, H1-6, ANKRD9, SUPV3L1, LIPH, RAMP1, GTF2B, TMEM252, MAPT, VSIG4, FHL1, CENPF, PCDH1, TIGD5, SCML1, CA8, ACY1, EDN2, KANK3, ADIPOR1, DNTT, SLC16A13, GNB5, SBDS, RGPD8, WHAMM, CHI3L1, MMP9, PNMT, PHACTR1, MAPK6, GALNT5, CTDSPL, LRCH4, RGCC, KBTBD8, MTMR2, PRX, TNFRSF12A, SH3BGRL2, NT5C1A, ADAM28, ANO6, ULBP2, EXTL3, TKTL2, SCN1B, CBFA2T3, DUSP1, RNF208, VNN2, HBM, KCNB1, ITGB3BP, CIP2A, ARHGAP8, ZNF484, SEC24B, G2E3, PTK2, CEACAM1, MPL, CHAD, PKDCC, DDX21, IRAG1, CNN2, DDX24, RTN4R, LAMTOR1, PTAFR, TNNC2, SMAD6, RINT1, TTK, NDUFA5, TMEM233, OXTR, PEX11A, FNBP1L, OTOGL, CD248, ELL2, C1orf198, COPS2, CRYM, SCART1, IDI1, NLGN2, CFAP210, CCT6B, EREG, SLC4A3, CNST, TMIE, FPR2, GFI1B, GRIN1, ZBTB12, CLDN23, PIK3CA, H4C12, ADNP2, MS4A3, TMEM250, EPHB2, CAV2, KRT8, WWC1, DENND5B, DBF4, HSPA6, FRAT2, SHROOM4, PSMA6, PARD3, PEAK3, TUBB4A, MAP4K3, RTN4RL1, SREK1, AVIL, PPM1J, GSTO1, ZMYND12, BAIAP3, CARD19, PAGR1, EGR3, PLEKHB1, DNAH8, INAFM2, CYP2D6, THEM6, POLR1G, TNFRSF1A, LGALS12, NDUFAF5, CLEC9A, NDUFAF3, NAP1L1, DCLRE1A, GHRL, CLDN5, LIPC, TCN1, CENPU, REEP1, C1QB, ZYG11A, UGGT2, PTPRF, EIF2AK1, QNG1, GLA, TMEM154, HAL, LTBP1, TGFB1I1, C3orf38, CALHM5, ERMN, MPP1, MED21, PLOD2, MAP1A, MAPK15, PI4K2A, ZNF486, PARVB, PHOSPHO1, NOG, PTPN12, CELA1, NDUFV2, MID1IP1, SH3TC2, H2AC8, MAIP1, BEND2, EPHB3, CA1, SLC35C1, H4C5, PDZK1IP1, ARAP3, CD9, PTTG1, PRSS53, FAM156B, CDH2, CADM4, CHORDC1, ZNF213, RGS10, CFAP161, ATL1, ADAM9, CNN1, CD109, AHR, FAH, GAL3ST4, ZBTB10, MTURN, ATP9A, PYGO2, CLEC5A, CDKL1, MMP23B, TBXA2R, CCSER1, PLPPR2, COL5A1, ASB16, NTRK1, SPDYA, LTK, DCSTAMP, DHX15, MT-ND5, NIPAL4, PPARG, THBS1, GIMAP8, PKIG, PGLYRP1, THUMPD2, SLC35D3, TCAP, AP1G1, MT-ATP8, RUFY1, GP6, MT2A, SBK1, ATG16L2, GPR25, IL17RE, MEF2B, ZFP41, HRH4, PGAP1, CYP2A6, ZBTB47, VEGFC, ADAMTS5, PDE2A, ARPC4-TTLL3, LILRB3, TGM3, CCR3, BCORL1, ISCA1, CTSL, PRKAR2B, GIMAP6, MATCAP2, TPM4, PCBP3, TANC1, GASK1A, HPGD, SULT1B1, ARHGAP21, CPB1, MRM1, METTL13, PNMA1, SPSB3, HKDC1, WASF3, C14orf132, IGF2BP3, AHCTF1, AKAP12, LRRC70, PNMA3, CDK2AP1, MAP3K7CL, ASIC1, DUSP5, H4C9, ZBTB5, IGFL2, SCGB1C2, PGRMC1, IFNG, ACCSL, FHIP2A, CDKN3, IFI44L, TMEM255A, OPRL1, WLS, SHLD3, NRIP3, PLA2G1B, SNX9, FOLR3, UCHL1, RNF224, CA2, ACKR4, SPX, USP14, F2RL3, VEPH1, DACT3, RASGEF1B, SCFD2, RNASE1, SRSF10, TMSB4X, NT5C3A, TGFB2, CHMP4C, CKLF-CMTM1, PAQR3, SMOX, FFAR1, NCAPG, STAP1, NOCT, TOB2, CDCA7, FEM1C, CLEC2L, PTBP2, RBX1, PRKG1, CMTM2, PRKAR1B, IL15, SRPK3, CHD1, OPRD1, TUBA8, GPT, JRKL, MAP7, GNA15, CD4, TDRD15, CDK17, CX3CR1, CACNG6, RASA4B, DOK6, ICAM3, PTPRN2, OR2W3, ITGB4, B2M, CD83, ESAM, CYP19A1, KRT5, IL22, DAB2, FBXO36, ARHGEF4, CCL5, SPHK1, SMYD3, LILRA4, LAPTM4B, SMIM5, TASOR2, AFF2, RSRC2, UFSP1, DIPK1B, RB1CC1, HPGDS, SYTL4, SACK1D, S100A1, NR4A3, RSPH4A, SPSB4, SDE2, ADAMTS2, PRSS1, LIME1, IFITM2, SELPLG, COL1A1, USPL1, PRR12, ILDR2, ALAS2, C15orf62, MPZL2, RBM15, SMURF1, MS4A1, TSPEAR, KIFC3, ANLN, DPEP2, ZNF780B, CIMAP1A, L3MBTL4, ORC1, GRAP2, ORM1, SAXO5, CCDC141, GMNN, TIMP1, LRG1, PTPRS, PBX1, RND1, BMP6, SPARC, VIL1, TDRP, SLC4A10, DUSP8, DNAJB4, PPFIA4, TMEM177, MFSD6L, IFI44, CMTM5, ATP2B1, ARMC3, LOC102724971, CPA3, PSKH1, GNAS, TSPAN33, PI3, LDLR, THRB, H2BC15, MASTL, MYEOV, ENC1, TRPC6, ARHGEF40, PEAR1, ZDHHC18, CSPG4, CDH20, NT5M, TAMALIN, GDPD3, STX3, TRIM13, MYCL, IL2RB, KCTD11, IGSF23, MYO3B, TRHDE, RAB32, GAS1, FAXDC2, MT-CO2, SPTB, LHFPL2, EMC3, CNTNAP3, BEST3, NAGS, RAB36, TAL1, SLPI, SALL2, SAMD8, DDR2, SLC12A1, PTGS1, ST7, SESTD1, FZD8, RBFOX3, RORC, CDKN1A, HJURP, MTMR6, NRCAM, GMPR, CD70, IQUB, ROBO3, FBLN5, CABP5, PRAP1, KDM6A, BAMBI, PIP4P2, SEZ6L, KBTBD7, STMP1, SH3D19, GNA13, STON2, MISP3, CCR2, KLLN, STEAP4, YWHAH, EHD3, MN1, SNN, YOD1, HGH1, ZC2HC1C, CHN1, NRGN, ACSBG1, BTG2, EIF1B, CHEK1, ODAD4, STARD4, PACSIN1, MEIS1, GADD45A, IL12A, CHST8, PFKFB3, GAS2L3, MIER3, TSPAN10, DCTN4, APBA1, DCTN6, AREG, TEKTIP1, CAMTA1, ADAMTSL2, GEN1, COL19A1, VSIG2, PTPRN, ASTL, PLXDC1, ADGRE3, PRRT2, CFAP92, MSRB3, PRR16, NUP54, GCKR, BOK, CETP, ATP6V1G2, PRR33, H2AC11, SOWAHD, HESX1, EMCN, MAP3K8, PALM2AKAP2, PDCD10, RSPH9, SIAH2, CMC2, ADAMTSL4, MLH3, NECTIN1, FAM107A, TMEM40, BASP1, NRP1, GRIN3B, ZNF775, HIGD1A, OSMR, DNASE1L3, AIG1, ARHGEF12, NET1, GBA1, LRRC26, LGALSL, NEXN, EYA2, ARL4A, SLC24A3, MIB2, ABCC4, USP6NL, SLC12A3, FAM111B, RIMBP3, MATN1, PCYOX1, TEX14, ZNF460, ANKRD36B, SIAE, SMIM1, HSPA13, JAML, RASGRP4, ID1, VAMP7, MGAM, GPR27, RBM44, NFKBIE, PRR36, ZNF835, TTC7B, TFPI, HBB, LIMS1, P2RY12, TMC1, C17orf113, CLEC4C, HBQ1, GABRE, AIF1L, IGSF8, AVPI1, PPIAP40, LMOD2, MAPK10, STX1B, PRDM7, CLU, TMEM273, XCR1, PCGF5, BEX3, TMEM240, TRIM40, GOLT1B, KLF9, CALD1, KIFAP3, PPIL4, ELOVL7, CCNJL, PTGDR2, AOC2, LY6G6F, LEPR, EGFL8, ZNF256, ENTPD2, ADGRG3, C18orf21, RNF103, TREML2, MADCAM1, TIPARP, ARL14EPL, RIPOR3, RHEX, PSD3, ALPL, CLDN9, DNAJC6, INKA1, PXT1, ITGB5, KIF11, GNG10, WAS, MPZL1, XPNPEP1, KLK14, RNF11, GATA2, CKLF, PDGFC, MARK2, RAMP3, CD226, LRRN3, H2BC13, RD3L, RBM38, VIP, EAF1, NPAS2, IGSF9B, MFSD2B, ODAD1, DNM3, MEST, TPM1, MLF1, IL6R, DYTN, AGAP2, TGFA, PRAG1, HOXB7, ZNF2, MT-ND4, DRC5, LMTK1, H2BC12, E2F8, ELAPOR1, PRUNE1, SC5D, AP1M2, TLR10, PRTFDC1, GPX1, C12orf75, RYR2, PCSK6, IL6, UHRF2, LGALS3, MOB3A, SAPCD1, TP53BP2, LRRC32, COL18A1, REG4, KNL1, ARHGAP30, EMP1, ST6GALNAC2, MT-ND4L, FLRT1, DSC1, CLC, S100P, KLHL24, VCAM1, PRSS22, TSC22D3, GEM, LURAP1L, LRRC8B, PIGA, ZNF14, MYBPH, STRIP2, FGF22, TBX6, GDF15, TMEM184A, CMTM1, FLOT2, AVPR1A, GPR157, SLC13A4, REL, MT-CYB, HSPG2, KY, MAST3, CNTNAP3C, RAB11A, PELI1, NUSAP1, F2RL1, NAP1L5, ZNF696, TLR8, FAM20A, NDC80, ZNF331, H2BC21, PF4, CXCR2, PIANP, SULT1A4, TEX9, ME1, ENPP3, IL33R, DMTN, GNAZ, KCNJ13, ANK1, ITGB8, ARHGAP18, EPHA1, ALOX12, SNX15, SLC30A1, LMNA, PADI2, RGS6, IL5RA, FGF2, MYCT1, PPBP, PDLIM2, GATA1, CYBC1, XK, HSPA1B, RHOBTB1, AFF4, MACC1, ANO2, HTR2A, NUF2, SPINK2, TRIM46, LAMC1, ZBTB11, CTSA, TMEM70, ATAD2, ASPM, IER2, SLC45A4, COBLL1, DERA, NHSL2, KRT23, TTC9, RICTOR, C1QC, CEP152, B3GNT8, SMIM3, SIGLEC7, CPNE4, ENKUR, YES1, TNFSF9, AOC3, ANKRD36C, MAOA, ZNF267, SEMA3F, GPC2, TYMS, RHAG, STOM, SGSM3, CREM, SIAH1, GP9, GPRIN3, SNAI1, LAT, MNDA, ZNF296, KCNH2, MT1H, IL23R, TWF1, RSPH1, ANXA9, PXDC1, CCNG1, IL17RB, PDE3A, ICOSLG, CELA2A, CD69, EPHB1, ZNF367, GMFB, TRAF6, CXCL5, ZBTB21, CLK1, PRRT1, ARL5B, GRHL1, DIRAS1, RGS18, CASS4, CYP4F3, H2AC14, PLEKHG3, ODC1, IGF2R, MXRA8, SYCP2, MT-ATP6, RAB13, SEC14L5, MC1R, CRACDL, MT1F, COX7A1, ECRG4, RIOK3, NENF, TSPAN16, PRDX6, CDC14B, TMOD1, PTGFR, SKI, SCARA5, GUCY1B1, TUBB1, H3C3, MTHFD2L, TNFSF4, LRFN1, SMIM10L2A, MMP1, BCAT1, FAM217A, NFAM1, BLOC1S6, MERTK, AQP10, CEACAM3, NR1D2, RGS1, ZSWIM9, MSR1, MATR3, LEPROT, ADRA2B, HBD, MAOB, GGTA1, CD80, CYSRT1, NSG1, CEBPE, DUSP10, SUN2, MT1X, PVALB, RAB20, H3C11, KCNN3, TBC1D15, BMP8A, SLC1A2, CD34

Column: annrheumdis-2021-220066supp010.xlsx-Share_DEGs-Unnamed_0
Genes (512): ELOVL7, COL18A1, CSF3R, FRAT1, RGS10, PTPRF, KRT81, PLA2G12A, CLC, GALNT5, MAOB, PTGFR, FCER1A, CLEC9A, HIF1A, TFPI, STEAP1B, FCGR3B, ODC1, LANCL3, LRP12, WASF1, XK, MT-ND5, EIF2AK1, CTDSPL, F2RL3, PDGFRA, MT-ND1, LRRC32, FHL2, OST4, HEMGN, NFIB, ARHGEF12, EPHB1, FAXDC2, TMEM272, RHOBTB1, BAMBI, PLXNB3, SH3BGRL2, H2BC5, DMTN, NFAM1, VCAM1, MANSC1, ARHGEF4, IL10, BMP6, ANO2, ALPL, HPGDS, LEPR, H2AC8, TPM4, SMIM5, VEPH1, SNCA, BUB1B, PROS1, CRACD, CA8, GUCY1A1, ENKUR, ASPM, PTPRN2, GATA1, H1-4, MME, CCR3, H1-6, PTGDR2, DPEP3, TNFSF4, LTBP1, SIGLEC5, TEX101, EGR3, PI3, SYTL4, STRIP2, REEP1, PTGS2, GP6, TUBA8, PGAP1, ATL1, CHD1, IFI27, CYP4F12, MGLL, PF4, SPARC, BEST1, DNAH2, CASS4, SLC6A4, TMEM45A, SELP, TRIM64B, PF4V1, CDH2, DYTN, PHOSPHO1, VEGFC, ENPP3, MAP1A, OXTR, TGFA, CRACDL, F13A1, DDX47, GUCY1B1, C12orf76, GAS2L3, C1QC, NCBP2L, WASF3, PRKAR2B, ITGB5, CNTNAP3, HECW2, OSMR, EFHC2, KLHDC7A, MT-CO2, AKAP19, SPX, TMC1, TSPAN9, MTURN, TREML2, FRAT2, FAM20A, MAP3K7CL, XIRP2, CMTM1, CHST8, MT-ND2, IQUB, LRRC4, RIOK3, ZMYND12, AOC2, H4C5, ARHGAP18, WLS, BEND2, DNM3, MT-ND4L, TMEM158, CLU, CD109, NT5M, ABLIM3, RHEX, CXCL5, MSRB3, NR4A3, EGF, CETP, CMTM5, DNASE1L3, CALHM5, THRB, B3GNT8, TTLL7, ENTPD2, DHRS13, ASAP2, ATAD2, PCYT1B, ARHGAP6, TNFRSF10C, GPR27, MYZAP, GFI1B, ADAMTS2, DNM1, AVPR1A, AREG, MT1E, OR2W3, MSANTD3, STON2, NCKAP1, PTK2, RYR2, PDE5A, EGR2, RNF11, EGFL7, HAL, TTC7B, CTNNAL1, S1PR4, MEST, GCKR, LILRA4, MYCT1, HJURP, AKAP12, DAB2, H3C2, PTGS1, ZDHHC18, SCARA5, FRMD3, PTPN12, CNN1, ICAM3, DUSP1, HTR2A, MT-CO1, TSPEAR, TRPC6, NECTIN1, SEC14L5, CRYM, CKLF, ZC3HAV1L, LRG1, MLH3, P2RY12, SLPI, VWF, DOK6, MMD, RAB36, GP9, ARG2, DNAJC6, H2BC17, LIMS1, KCNRG, ORM1, TRHDE, AOC1, ACCSL, ARAP3, MTHFD2L, GRAP2, TMSB15A, SYNM, BTNL8, H4C9, ITGB3, RIPOR3, H4C12, VNN2, RAB3D, ASPRV1, PDE3A, ENDOD1, LY6G6F, ETFA, MSR1, CEP19, ZNF484, TREML1, BEX3, OSBP2, TGM3, PRR16, ELAPOR1, CD69, HBD, MPIG6B, SPTB, ITGB8, SHROOM4, FAM43A, TRIM40, COL10A1, CACNG6, SLFN14, MYL9, TIGD3, MYCL, KCNB1, ILDR2, G0S2, S100P, DAPK2, PTCRA, LGALSL, HRH4, NRCAM, PRTFDC1, NEXN, CAVIN2, PBX1, GP1BA, IGF2BP3, FZD8, MID1IP1, GLYATL2, CENPU, ADORA1, CXCR1, KRT23, MAP7, MEIS1, TRPM6, BTG2, FPR2, ZNF385D, GMPR, CDC42BPA, IER3, THBS1, SERPINE1, LRRC70, VIL1, PCSK6, TSC22D1, TSPAN33, PDE2A, SLC19A1, YOD1, IPO11, TRAPPC3L, CPA3, FOS, NOG, MFSD2B, CADM4, ITGA2B, TTK, ACRBP, GCOM1, MFAP3L, CNTNAP3C, H2BC21, INKA1, OTOGL, TRIM58, OR2I1, H2AC6, CLDN9, FSTL1, CAV2, FBLN2, SLA2, ANO6, IER2, CLEC1B, FHL1, PLAAT1, FFAR2, CHRNA2, PTPRN, H2BC13, RAB6B, TEX9, RSU1, SLC8A3, MAP2, CACNG8, FABP4, C1QB, SH3D19, TCN1, PEAR1, PDGFA, PGRMC1, AQP10, GNG11, C1orf198, BASP1, TDRP, SVIP, EGR1, PRKG1, FNBP1L, SMOX, SUCNR1, TAL1, CFAP161, CFAP92, CFAP210, ST6GALNAC2, C12orf75, CSF2RB, MS4A2, BBOF1, SLC45A4, ITGB4, GHRL, OPRD1, SSX2IP, H4C8, BEST3, PDLIM1, ANK1, NLRP6, MBOAT7, PTAFR, MMP1, H2AC13, CEACAM3, CXCR2, PGLYRP1, CADM2, TPM1, STX3, NT5C3A, CMTM2, AOC3, H2BC15, CA1, BTG3, CDH6, TUBB1, SH3TC2, FGF2, TNS1, SMIM3, LRFN1, RAB27B, H2BC11, CTSL, MNDA, HSPA6, PPBP, CALD1, H2BC9, PSD3, MMRN1, ZBTB43, STEAP4, TCEAL9, ARHGAP21, RGS6, GRB14, PARPBP, KCNJ15, P2RY1, H3C10, MYLK, ZNF367, MAPK10, MFSD6L, SYT2, TM4SF1, ESAM, ABCC3, SPINK2, RASGRP4, RUFY1, LURAP1L, PPL, PDE4D, F2RL1, RGS1, CA2, RADIL, COL1A1, GASK1A, SAMD14, OR2B6, ADGRE3, HDC, FAM217A, NECAB2, TMEM40, H1-5, H2BC12, PKHD1L1, FAM81B, TMEM252, RGS18, MATR3, MCUR1, ENC1, DUSP4, MED12L, MPZL1, EHD3, CLIC4, MYBPH, ZNF185, KY, NDUFV2, IFITM2, E2F1, MT-ATP8, H3C12, H2AC11, CTTN, CEBPE, PLOD2, TGFB2, MYO3B, AIG1, LAPTM4B, IFNG, CD226, ARMC3, RGS2, MMP25, PROSER2, GRHL1, GABRE, CDC14B, MYEOV, TGFB1I1, ABCC4, PARD3, CENPE, CDK1
